Paper: PMC8691194
Gene lists read by software from the paper's tables and supplementary files (Rummagene). Names were converted to human gene symbols, whatever the organism studied; row order is not kept.

Column: pgpm-14-1647.nxml--Genes
Caption: the top-10 populations which showed significant differences compared with the Blang population (>35 loci) (**Table 2**)  The Genotype Distribution Difference Between Blang and 26 Other Populations After Bonferroni’s Multiple AdjustmentsCHBCYP2J2DPYDPTGS2CACNA1SRYR2ABCG2ADH1CCYP3A5CYP3A4KCNH2NAT2ALOX5CYP2C19CYP2C9CYP2C8CYP2E1KCNJ11DRD2SLCO1B1VDRCYP1A2SULT1A1ACECYP4F2CYP2A6SLC19A1CYP2D6
Genes (27): CACNA1S, ADH1C, NAT2, CYP2A6, DRD2, CYP2J2, PTGS2, CYP2D6, CYP2C8, CYP2C19, RYR2, CYP3A4, CYP3A5, ACE, CYP2C9, CYP4F2, SLC19A1, CYP1A2, ABCG2, SLCO1B1, VDR, KCNJ11, ALOX5, SULT1A1, KCNH2, CYP2E1, DPYD
